Paper: PMC6763535
Source: Rummagene, which extracts columns of genes from supplementary tables. Genes are given as human symbols even where the study used another organism, and not in the table's order.

Column: 442_2019_Article_4499.nxml--Name
Caption: local changes in gene expression due to infection with P. destructans (Fig. 2a, Table **1**)  Select immune genes differentially expressed in UV-positive tissue with P. destructans in M. myotis and M. lucifugusFDRIL6CCL2PTGS2HMOX1ICAM1THBS1MMP25CXCR2NOD2TNFAIP6CLEC4EMMP9CXCL16ANXA1SELESHBFFAR2ITGB2NR4A3RELBS100A8SBNO2TRPM2TLR2TLR7PTPN22LCP1SELLTLR8CORO1AITGALS100A9PTAFRJAMLSERPINE1THY1TFRCFGRTLR4IL17C
Genes (40): ANXA1, CCL2, CLEC4E, CORO1A, CXCL16, CXCR2, FFAR2, FGR, HMOX1, ICAM1, IL17C, IL6, ITGAL, ITGB2, JAML, LCP1, MMP25, MMP9, NOD2, NR4A3, PTAFR, PTGS2, PTPN22, RELB, S100A8, S100A9, SBNO2, SELE, SELL, SERPINE1, SHB, TFRC, THBS1, THY1, TLR2, TLR4, TLR7, TLR8, TNFAIP6, TRPM2
